Paper: PMC12754774
Source: Rummagene, which extracts columns of genes from supplementary tables. Genes are given as human symbols even where the study used another organism, and not in the table's order.

Column: v1.xml-Table_2-Marker
Genes (11): CCBE1, CD82, FGFR4, GAPDH, GPNMB, ITGA8, LIMCH1, MFAP5, SCARA5, SFRP2, UAP1
